Gene lists read by software from the paper's tables and supplementary files (Rummagene). Names were converted to human gene symbols, whatever the organism studied; row order is not kept.

Genes (20): CD38, CD40, CD80, CSF2, CSF3, CXCL11, CXCL8, FCGR1A, HLA-DRA, HLA-DRB1, IL15, IL1A, IL1B, PTGS2, TLR10, TLR2, TLR6, TLR8, TLR9, TNF
Column: fimmu-08-01227.nxml--Gene_transcript
Caption: MΦ(C)s and MΦ(IFNγ)s by using a commercially available microarray panel. As shown in Table **1**  Transcription profile of MΦ(IFNγ)sCD38CD40CD80HLA-DR αHLA-DR β1CD64CD32CD16TLR2TLR6TLR8TLR9TLR10COX-2GM-CSFG-CSFCXCL11IL-15IL-1αIL-1βIL-8TNF

Genes (13): CD38, CD40, CD80, CXCL11, FCGR1A, IL15, PTGS2, TLR10, TLR2, TLR6, TLR8, TLR9, TNF
Column: fimmu-08-01227.nxml--Protein_name

Paper: PMC5633599
